Paper: PMC7202203
Source: Rummagene, which extracts columns of genes from supplementary tables. Genes are given as human symbols even where the study used another organism, and not in the table's order.

Column: EMBR-21-e48780-s002.xlsx-Sheet1-Unnamed_2
Caption: cells, we performed a forward‐phase protein array (FPPA) for 64 proteins in the CM (**Table EV1**)  Table EV1  Click here for additional data file
Genes (43): DPP4, IL13, FASLG, MMP3, CXCL13, CCL17, CXCL11, MMP9, IL10, CX3CL1, CCL22, PF4, IL17A, CXCL16, CCL28, IL7, ICAM1, CXCL9, CCL2, TREM1, PGF, IL3, IL4, IL6, CCL11, CCL3, CXCL12, TIMP1, IGFBP5, C5, MMP7, IGFBP6, CSF1, CCL21, CCL1, IGFBP3, IL2, CXCL10, CCL5, IL5, IL11, CCN3, CRP
